Gene lists read by software from the paper's tables and supplementary files (Rummagene). Names were converted to human gene symbols, whatever the organism studied; row order is not kept.

Genes (1183): KLRD1, HLA-C, EEF1A1, CD47, MDH1, DOCK10, RPL27, SUN2, PIM2, MAP2K4, USP16, TUBA1B, SAMD3, PRDM1, TLK1, SUMO1, SLAIN2, S1PR5, KANSL1, BIN2, EIF3M, SLFN5, TPT1, PPA1, PLEC, ERH, CBLB, PRKX, VCPIP1, G6PD, DDX17, MAD1L1, UHMK1, PRP4K, FCER1G, CCDC93, GABPB1, SPCS3, PHACTR4, HLA-DRA, INPP5D, C12orf75, PPIG, ANKRD36, ZFC3H1, LSM7, MIA3, RBM39, HNRNPF, ATP9B, IFITM1, ATP2B4, RGCC, PKN2, USP14, LGALS1, ATP2B1, HMGB1, NDUFC1, MSN, C6orf89, PFN1, COPA, ARL6IP4, NFKB2, RAB29, MT-ND3, POLR2J3, GZMB, DBI, PPP1CA, TXNL1, IDS, ADGRE5, KIF2A, ZRSR2, ITGA4, NUFIP2, HNRNPR, HELZ, RANBP2, SNRNP200, LMAN2, NDUFAF3, TMEM87A, SLU7, IFITM2, PTGER4, MYCBP2, CDC42SE1, DHRS7, APOBEC3C, ATP11B, ITGB1, EEF2, NACA, LAT, RABGGTB, PPP1R15A, NSA2, PAK2, SMG6, VPS13C, CNOT8, NUCB2, N4BP2L1, SFPQ, RSRP1, RBBP7, ZNF708, TCF7, RPL19, GRB2, LCK, VIM, RHOG, CARS1, GABARAPL1, JUN, ZFAND2A, S100A4, BSG, ZC3H15, BCAP31, PNPT1, SERTAD1, JUNB, NHERF1, PTP4A2, THAP7, HNRNPK, SF3B6, APOBEC3G, IRF1, PGK1, ARRB2, EXOSC8, TAF9, CD48, EIF3E, RHOH, TTN, NDUFB7, ACAP2, FNBP4, SH3BGRL3, LPXN, ITCH, HLA-DPA1, GOLGA4, RPL18A, CEP78, PSIP1, AKAP13, RPL11, ARHGEF1, MRPL18, RASA3, GADD45GIP1, CLINT1, CHURC1, SESN3, RORA, SPSB3, CHST12, MRPL9, MYC, UQCR11, UBL3, ANKLE2, SHOC2, CIRSR, YWHAB, RPS2, DDT, CDK17, IL7R, CLK3, CAMK4, UBC, HNRNPA0, RPS18, MADD, DCTN6, BCL3, INO80D, PFDN2, PRF1, HCST, MYL6, CTSD, RPL32, AFF4, ZNHIT3, MRPS30, CD63, IGF2R, RPL28, RPL14, RPS8, PHF3, FCMR, LNPEP, LDLRAP1, RNF19A, TKT, PRPF40A, SPPL2A, S100A11, ARHGAP5, SYF2, GZMH, STMN3, SETX, NCOR1, HNRNPUL1, CXCR4, UPF3A, BCAS2, CD74, FOSL2, PIH1D1, SELPLG, IL32, SUSD3, REL, H1-4, GZMM, SNRPD1, GSTP1, DDX6, RNPS1, CCT2, U2AF1L4, WASF2, PSMA1, RPL23A, RPN2, SNRPE, EFCAB14, MAP1LC3B, SCAND1, PPP1R15B, CSNK1G3, KLRB1, AOAH, OCIAD2, MCTP2, SCAF11, H2AC6, RUNX3, SF3B1, CD69, PCED1B, ZEB2, H2AX, CUTC, EIF1B, ABRACL, UBA52, TYROBP, TMEM204, DRG1, RPS6, GNLY, MED30, MAGOH, BPTF, ZNF644, DGKA, MRPL49, RBM33, RPL24, SET, RPL9, HLA-F, APEX1, ARL6IP5, BTG1, CD3D, ZNF22, TRMT1, CYB5R3, DNAJC1, SYNCRIP, CNBP, KIDINS220, SDHD, KLF6, SEC11C, CCNI, KLF10, DNAJB14, ITGAL, EIF3A, SNRPB2, EFHD2, CLIC1, NBPF26, CD99, MPHOSPH8, ANXA2, ABCF1, CD2, SERPINB9, STK10, RNF149, RARA, CUTA, SNRPG, CNTRL, PAFAH1B1, COX7A2, RPL29, RPL17, CNOT4, OPTN, PPP1R12A, TRAF3IP3, ADD1, AASDHPPT, BTF3L4, ZBTB7A, CCL5, MCL1, RLF, TNKS2, MYO1G, TRA2A, FOS, ARAP2, IFI27L2, ARL6IP1, KIF13B, CCNH, KLHDC2, SC5D, SNRPF, C12orf57, STAT4, SEC31A, PIGC, SELL, LBR, RPL12, SNF8, TNRC6B, BET1L, TOX4, RCAN3, PRDX5, SRSF11, NDUFB9, TCEA1, H4C3, SH3GLB1, ETS1, HLA-B, RAP2B, PPP3CA, ZFAND3, PRRC2A, PCIF1, VAMP2, PEX39, CBX3, SDF4, DERL2, RCSD1, RPLP2, RPL23, ODC1, MT-ND4, TNFSF8, PLEKHA1, COX5A, SIPA1, CYFIP2, DYNC1H1, PSMC1, CAST, EIF1, TPI1, PSAP, RNF138, RIOK3, NFATC2IP, GLIPR2, ACTR3, SNRPA, CEP85L, IQGAP1, EIF3H, ARFGEF1, RSL1D1, MZT2B, RPS24, CCNL1, TXNIP, RPS13, B4GALT1, BZW1, CMC1, H1-2, GNG2, TTC3, TGFBR2, CNN2, KTN1, RELA, BRIX1, DRAM2, RPL18, KLHL9, RPL15, CCNG1, RPS4X, BTF3, SEC11A, PTPN11, RPL10A, CHD1, ADSS2, MRPL22, ANXA6, KDM5A, LEPROTL1, NDUFA3, RC3H1, RPL22, CMPK1, COX7C, GTF3A, CTSA, CTSW, SH2D2A, SREK1, ADIPOR2, IER2, ACTB, TRIM44, HOOK3, CCL4, SPATA13, ARHGEF6, SPEN, KLHL24, SYPL1, RPL7A, SDF2L1, NR1H2, BDP1, LAMTOR3, OAZ1, MRPS21, SNU13, GLIPR1, STK4, HBS1L, ANKRD44, CLK1, MT-ATP6, RBM8A, ARPC5L, ARPC5, EIF4A2, CHD2, RPL13, UVRAG, NUCLEOLIN, RPS16, GRAMD1A, DNAJC3, SPAG9, SNX17, MBP, JUND, EEF1B2, DPYD, EPB41, ACTR2, POLR2L, EIF4G2, FOSB, SMG1, TSPYL2, HSPB1, RNASET2, LBH, TESPA1, PDCD4, MRPL44, MYH9, ANXA1, PCNP, SRRT, ZNF331, AHNAK, RPL35A, XBP1, SAT1, MT-ND6, IMP3, RSL24D1, WDR1, TPR, MAP4, PTPN1, RPS5, RPS20, NOB1, ARPC2, RALA, ADAM10, HLA-DPB1, RPS25, RAN, PLEK, H1-3, CFL1, RPS23, UBAC2, HP1BP3, TTC14, LRRFIP1, PTBP3, PRKCH, AP2B1, SLC38A1, ZNF451, SLC16A7, EIF5B, PLP2, RWDD3, SIRT2, DDIT4, SAFB2, ZBED11, TGOLN2, SMAP2, TUBA1A, SYTL3, PNRC1, GPBP1, USP15, PABPC1, R3HDM4, POLR2A, SIVA1, SEC62, LIME1, LEF1, TAGAP, ADGRG1, CTSC, UBE2B, COX7A2L, N4BP2L2, DAZAP2, SUB1, CAPN2, TBX21, PPP1R16B, GSK3B, MTERF4, HDAC1, HSD17B11, REST, CST7, GADD45B, ORMDL3, DOK2, PSMD2, ARGLU1, TBC1D10A, VPS28, RPL13A, RPL4, MAP3K8, NDUFAF4, ANKRD36B, MT1X, ITGB7, RBMS1, DDX39A, NKTR, PKM, DOCK8, ERAP1, IRF2BP2, HNRNPA1, EVL, TSPYL1, PIK3R1, JAK1, NOSIP, EEF1E1, RNF11, SBDS, UBE2N, MFF, XPC, AUP1, SCAF4, PCBP1, TLE4, S1PR1, PHB2, RRBP1, MYO9A, LSM5, GNPTAB, EIF2A, H3-3A, UQCRH, PFDN4, SAMSN1, ZRANB2, EP300, UBXN1, YTHDC1, GNB2, DHX36, RSF1, ATF7IP2, PFDN5, ZC3HAV1, SUPT16H, TUBB4B, LPGAT1, CDC42EP3, ST13, DAZAP1, SGF29, MTPN, EBPL, ANXA2R, RIF1, MACF1, CWF19L2, USP34, COTL1, RECQL, MRPS2, RPS10, TIMM9, VPS13A, TECR, JMJD1C, CHCHD10, NOL7, BAZ1A, LSP1, AKAP9, NTMT1, YES1, COMMD6, GPSM3, ARID5A, GSPT1, FAM32A, TOB1, G3BP1, LARP7, RPL7, EZR, NCKAP1L, MIF, NKG7, PABPC4, ZEB1, UBE2I, EIF3L, BACH1, YLPM1, C1GALT1, CCND3, CCR7, SYNE2, MT-ATP8, TSSC4, URM1, TPM3, PTP4A1, CCDC88C, SSR2, ERAP2, ANKRD17, PPP1R18, SCAMP3, AIF1, H2AZ2, TERF2IP, NIPBL, P4HB, UQCRB, PPP2R5C, ARRDC2, FYN, IL27RA, MRPS18B, LASP1, SMARCC1, PTPN7, HLA-A, GBF1, SLC44A2, DDX3X, ILF3, ZNF217, SDCBP, CYLD, CALM1, ENOPH1, SUCO, CLEC11A, YDJC, NGDN, AIMP1, PARP8, EEF1G, MTRFR, LAMP1, FNBP1, SF3B2, MORF4L1, RPLP0, BZW2, SUMO2, FAM162A, AP3B1, NDUFS5, PRPF8, LUC7L2, KMT2C, SRRM2, CFLAR, ZBTB1, SSU72, TMOD3, LCP1, INPP4B, CD8A, GYPC, BEX4, KDM2A, VCP, MTFP1, CHD8, HLA-DRB5, NDUFB2, DDX46, DGUOK, ACP1, ACTN4, CEP95, UBN1, PRRC2C, GGNBP2, RPSA, BAZ2A, NAP1L1, CD96, POLR1H, UBB, VAPB, TCERG1, SRSF2, OPA1, SYNE1, TTC32, RPS9, OSER1, NDUFA5, FYRD1, IL2RG, UQCRFS1, UPF2, MAN2A1, TRAPPC4, CENPK, EP400, LDHB, BLOC1S4, RBM25, BACH2, SNRK, CD5, PHF1, TRAPPC1, PGAM1, SRPRA, IKZF1, STOM, ATRX, BLOC1S6, BCLAF1, EID1, PPP4R3B, NRDC, SCML1, ATG5, RPL30, OXNAD1, SARAF, FLNA, NFATC2, RGS10, RPS27A, MRPL47, IL16, ATP6V1G1, TOMM20, UBE2V2, IL2RB, HIVEP2, NR3C1, LSM6, RPL21, CLTC, EEIG1, NFKBIB, MRPL13, MRPL4, MRFAP1, RNF114, H2AC20, ISCA1, RPL31, SMC5, GAPDH, CDK12, ASH1L, AAK1, CHD4, ZBTB38, NPM1, ZZEF1, RHOB, CTDSP1, GMFG, MAPRE2, FCGR3A, CEP350, DNM2, MX1, RPL5, PMPCB, XRCC5, POLR2C, KLRF1, TXNL4A, KDM6B, RAC2, SLK, PDE4D, C1QBP, MARCHF8, PYHIN1, KHDRBS1, ATXN7L3B, PIM3, TAPBP, ANKRD12, POLR2K, DYNLT1, REEP5, WNK1, TACC3, C19orf53, MIDEAS, GNAS, GOLGB1, MT-ND4L, RPL10, ZNF292, ARL14EP, NDUFB4, KLF9, TFDP2, TGFBR3, TUBA4A, ICE1, VDAC2, RPL38, KLF2, FGFBP2, HNRNPA2B1, CLIC3, MIS18BP1, ATM, CEBPB, ELF2, SLA, TBC1D10C, RPL39, LIMD2, PDZD8, SQSTM1, SIGIRR, HLA-DQA1, ARF6, PSMG2, PRKDC, HNRNPU, SMARCA2, SPTBN1, ICAM3, UBE3A, DNAJC19, SKIL, CRTC2, HNRNPA3, FUBP1, BFAR, TIPARP, TACC1, CDKN2AIP, MYO1F, RABGAP1L, GRAP2, HSPD1, RASGRP2, HOPX, SH2D1A, CDC73, ANKRD36C, EAPP, SUPT4H1, ARHGAP30, BTN3A2, TGFB1, RPS11, TMEM123, FLT3LG, ISG15, IFI16, ANP32B, DNAJB1, GPR65, SEMA4D, TRIAP1, MRPS24, HSP90AA1, BTAF1, UCP2, PTPRE, PITHD1, NBPF14, HLA-DRB1, MIER1, TDG, PASK, CCDC57, KMT2A, SBNO1, GIMAP7, PTPN22, ITSN2, IL10RA, RPL34, EMP3, TM9SF3, MAT2A, SENP6, NFKBIA, SRP9, COX16, SF1, MED6, NFATC3, TNFAIP3, ANKRD11, TCF25, CRIP1, PER1, RAP1B, ROCK1, TNFRSF25, THEMIS, SPTAN1, SPON2, MOB1A, OSBPL8, CANX, M6PR, SSR4, BLTP1, GALNT2, PDIA3, PRDM2, TXK, LYAR, KIR2DL3, RAC1, CHD3, POM121C, ITPR2, PIK3IP1, GTF3C1, CASP8, FKBP2, LLPH, GUK1, ATAD2B, NPAT, NAA50, LDHA, ADK, GIMAP5, ACIN1, MLLT6, EIF2S3, ATF4, AIP, BEX2, DDOST, VASP, RBMX, DICER1, RAB8B, CITED2, EIF4H, MALT1, STIM2, TAF1D, RCC1, SAP18, UTRN, RNF213, MT-ND5, ATF7IP, CCND2, BIRC6, CENPC, SLC7A5, COPS5, ITGB2, ARL4C, MBNL1, ANP32E, TLN1, RPS3A, SMC3, PDIA6, CYBA, WDR74, DDIT3, SDR39U1, MT-CO2, NUP98, PCM1, SRSF3, BBX, ARPC1B, FUS, VPS51, MRPL50, C1orf21, SYNGR1, SCNM1, CHMP3, EML4, ARID4B, GBP5, CALR, UBE2D3, MAP2K3, SRGN, RPS12, PTPRC, BAZ1B, HCLS1, NDUFAB1, RPL26, SRP14, EMB, MRPL57, CFL2, NSD1, VPS29, ZAP70, DIAPH1, GZMA, PTPN4, TRA2B, NLRC5, AKNA, MMADHC, RALGAPA1, RPL37, LAPTM5, ABT1, USF3, ATP1A1, ZNF267, SF3A2, ARL4A, CDC50A, SLIRP, HSPA5, TNFAIP8, SLA2, NFKBIZ, BOD1L1, SMARCA5, SMCHD1, DUSP1, MFNG, UTP18, ALDOA, GK5, SORL1, PCBP2, ESD, RPL36A, MGAT4A, MAPK1, SH3BP5, CD6, GLG1, RAB1B, SERP1, CKLF, CWC15, RAP1GAP2, TMC8, S100A6, GTF2A2, BHLHE40, HECTD1, SLC2A3, NDUFA12, KAT6A, MAPKAP1, SETD2, RPS14, USP47, TMX4, RPS15A, LUC7L3, UXT, TNIP1, UBXN4, HNRNPDL, APLP2, CTNNB1, ZNF91, ACTN1, RBM3, APMAP, NCR3, SATB1, ISCA2, MRPL23, COPE, IQGAP2, XRN1, MATK, TNFRSF1B, CCT8, TMEM243, KAT6B, NFKB1, MAN1A2, CALM3, CCDC59, NLRC3, ABI3, RPL22L1, CNOT7, OSTF1, CD7, C1D, RAD23A, YPEL5, ITPKB, TPST2, UBR1, MT-CO3, IKZF3, MT-ND1, SPN
Column: 41514_2024_185_MOESM4_ESM.xlsx-CD8_Tn-name

Genes (584): CANX, LAMP1, IFITM1, MGAT4A, RPL26, NBPF26, RNPS1, SERINC1, IER5, PRR7, RPL10, RPS16, DIAPH1, RPL17, ALOX5AP, TMA7, MT-CO3, LYAR, MT-ND6, ARID5A, RBMX, CAST, LRRFIP1, TGOLN2, UBE2D2, GPR183, NR1H2, RSF1, RPLP0, NPM1, TPR, TCEA1, CFL2, SETD2, VDAC2, RPL4, ICOS, PLEC, THRAP3, UBXN1, SF3B1, RPL34, CXCR6, TSPAN14, H4C3, PHF3, S1PR4, TUBA4A, CHD4, PPDPF, KDM6B, RPL37A, HLA-DPA1, SMAP2, BRD2, NSD1, AKAP13, RPS29, DDIT3, LTB, UBL3, TCF25, RPL32, NACA, NDUFA1, COPE, ASH1L, BCAS2, CTSW, SLC4A10, NCR3, GADD45B, UBC, HNRNPUL1, MX1, NFE2L2, RAC1, GATA3, EMP3, OSER1, PLP2, EIF4A1, HNRNPU, STK4, SYF2, RPS3A, RPL35A, TYROBP, SERP1, SH2D2A, RPL39, PNP, U2AF1, TGFB1, PTBP3, ITGAL, FOS, PSMB8, BCL7B, SYNCRIP, MT-ND3, PRRC2C, RARA, CLIC1, RRBP1, RBPJ, NKTR, TERF2IP, KMT2C, CDC42SE1, SMARCA5, DDX24, TAF15, SBDS, IRF1, H2AC25, PGK1, ACIN1, TACC1, BOD1L1, HNRNPA1, SLC16A3, CD69, ABCA1, ATF7IP2, CHD2, MAT2A, RSRP1, DDX6, BEST1, CEBPD, CYBA, H1-2, RPL10A, STAT3, TNKS2, RPL30, GOLGA4, NDUFA13, CEP350, NUCLEOLIN, ORAI1, RPSA, HLA-DPB1, RPL6, SDF2L1, NOC2L, NOSIP, EIF4G1, TRAF4, BTF3, CERK, GPSM3, TOB1, RPL37, RPS24, TLE4, UBE3A, SRSF11, MRPL51, TNFRSF1B, LY6E, INPP5D, ZC3HAV1, RAP2B, SMCHD1, MBP, XRN1, SF3B5, YPEL5, H2AC11, ANP32B, SUMO1, SLC2A3, PRKCH, EEF2, SSU72, FMNL1, VIM, ELOVL5, SYNE2, RPL23A, SPSB3, PTS, ZNF292, KLRB1, ITGA5, ST13, RPS15A, CD55, H2AX, NKG7, HERPUD1, PER1, RNF125, JAK1, RSL24D1, ADRB2, SRSF5, H1-3, HNRNPA2B1, BPTF, UBE2N, SELPLG, RPL11, S100A11, HEXIM1, PRPF8, AREG, FOXN3, RANBP2, PSMD1, RABGGTB, CD6, CD52, RPS13, ACTN4, DUSP1, ABI3, GYPC, DDT, SYTL3, RSBN1L, FLNA, GPR132, LTA, CHLSN, RASGEF1B, MT-CYB, G3BP1, SLC38A2, IRF2BP2, ZFP36, SBNO1, ZFAND3, CD48, PRDM2, OPTN, H2AC6, SAFB2, DNAJB6, MACF1, SAP18, UPP1, REL, NR4A2, BHLHE40, TUBA1A, SRP14, PSMG2, ARHGDIB, HNRNPL, TSPYL2, GTF2A2, LLPH, ATP6V0E1, RHOB, HSD17B11, RGCC, SUPT16H, TLN1, GCC2, SNRPF, S100A4, PIM2, CORO1A, UQCRFS1, AUP1, ISCU, CCND2, EIF3A, CITED2, RHOH, KLRG1, RPL29, ATF7IP, PARP1, RPS11, TGFBR3, GOLGB1, AMPD2, GZMK, TMED2, DHX36, JAML, ETS1, CCT6A, APMAP, GTF3A, TNFRSF25, ANXA2R, CCNI, WSB1, RPS4X, EFCAB14, ODC1, YWHAZ, CXCR4, CYCS, EIF2S3, POM121, SLAIN2, BTG2, AKNA, NFKB1, IER2, HCST, PAPOLA, ADSS2, HMGB1, TUBB4B, ANKRD11, CD7, EIF3M, SNRPB2, TAX1BP1, CCR6, RASA3, SNRPD2, PCBP1, ARPC2, AHNAK, NLRC3, SNRK, CBLB, TXNIP, FKBP5, GSPT1, IL7R, NAMPT, ATF3, CDKN1A, CEBPG, RPL9, PIM3, RBBP6, GTF3C1, H2BC3, RWDD1, N4BP2L2, SLC25A6, HNRNPAB, SF3B6, ABCB1, SLFN5, RGS10, ID2, MED30, ARL6IP1, BUD31, PSMD7, COX6A1, HNRNPA0, FYN, ISCA1, HLA-C, NR3C1, ACTR2, CMPK1, PPP1R12A, HNRNPDL, PRF1, ATP6V1G1, SAT2, SYNRG, PNRC1, MZT2B, CD83, JAK3, UQCRB, GIMAP4, NUCB2, EML4, ITGB2, PPIF, CNOT1, COG3, UHMK1, MAPK1IP1L, RPL7A, PTPRC, PHF1, SNRPG, LDHB, PLEKHA2, DUSP2, CD74, REST, MTDH, MAP3K8, PMAIP1, EMB, GLG1, OTULIN, SRP9, ARRDC2, PTPN22, BTG3, SRPRA, RPL22, SPTAN1, GZMM, ARF1, PDCD1, TNF, RPS28, ANXA2, CDKN1B, SLA, RELA, SFPQ, APLP2, CAPZA1, RPL36AL, SYTL1, ISG15, ICE1, HNRNPK, EIF3E, RPLP2, NFKBIZ, EIF1, KDM5A, RELB, EIF3F, ARL6IP5, KLHL24, AIMP1, ELP5, PRKX, JUNB, GCHFR, SUN2, IRF7, PPA1, SOCS3, ARLN, ANKLE2, LIMD2, POLR2A, HSP90AA1, ZC3H12A, SNRNP27, RNF166, RBM25, PIM1, PDE4B, PIAS1, COX7B, RPL22L1, LMNA, HMGB2, PSMA7, ATP8A1, RPS27, MSN, RPL38, RNF115, SLC3A2, TAGLN2, JUN, YWHAQ, CIRSR, GLUL, CLIC3, TXNL4A, VCP, FUS, ARRDC3, PIK3R1, MT-ND4, VPS13C, COX7C, PAK2, RPN2, USP11, UBE2D3, KLF6, NFKBIA, DYNC1H1, ANXA1, RNF114, DDX17, PPP1R10, HLA-A, RCC1, PTPN2, RPL15, ARHGDIA, LBH, RPL5, NIPBL, IQGAP2, MT-CO2, CDC73, RNF149, SKI, HMGA1, ADGRE5, EEF1A1, ZFP36L2, ADAM10, N4BP3, HSPA5, WNK1, EIF5, MT2A, SH3BGRL, RASGRP1, RASA2, TIPARP, SEC61G, HSPD1, RPL24, PPP1R16B, CSRNP1, LBR, EID1, SERTAD1, SNRNP200, NDUFC1, CD3E, RPL36, XBP1, RNF7, SAT1, RPS10, BCL3, ABT1, DNAJB1, PLEKHF1, MT-ND4L, OAZ1, TMEM243, H1-4, C12orf75, CCNL1, RPS8, AKAP9, RB1CC1, CNOT6L, SYNE1, SUB1, CWC15, LCP1, CST7, MYH9, SCAF11, FLT3LG, PBX4, RPS21, HSP90B1, ATG2A, PPP6C, PCBP2, EPB41, NDUFB10, EIF3L, PSME2, MYADM, CLEC2B, POLR2K, SPAG9, DNAJA1, PABPC1, CUTA, UBA52, NINJ1, PSME1, DAZAP2, EIF4G2, RAB29, GMFG, ANKRD12, TUBA1B, GNB2, CCND3, TSPO, CD37, KLF2, RPL41, CAMK4, RPL36A, SYTL2
Column: 41514_2024_185_MOESM4_ESM.xlsx-MAIT-name

Genes (1245): ARL8A, GGA1, SMC1A, RAPGEF2, TET2, YTHDC1, RPL4, EIF2S2, BIRC6, HSPD1, MYL12A, SETD2, PPP4C, TPM4, B2M, POLR2J3, MID1IP1, XRCC5, FLT1, BCKDK, DDIT4, WDR43, PSMD4, GNB2, HLA-A, MRPL57, CLEC12A, NFKBIE, CIMAP1B, EIF4A1, PNN, FBP1, PABPC4, CYCS, MAP7D1, ANXA2, IQGAP1, MT-CO1, CLTC, COX14, EIF1B, ACADVL, NRIP1, SF3B2, SQSTM1, USP22, NXT1, IK, AAK1, DENND5A, CEBPB, MAP4K4, NFAT5, CCL4L2, CYP1B1, AP2M1, RPS18, PUF60, CAPZA1, PCM1, RPS3A, SLC7A5, MT-CO3, LAPTM5, DDX5, ZBTB43, CTSB, AKAP9, RAB32, CAST, RPL36, SRRM2, TIMP2, TNFSF13B, PPP1R9B, SMCO4, XAF1, KDM6B, PPP1R15A, PRPF8, YWHAZ, OAZ2, C5AR2, OTUB1, CNBP, ATP6V0B, YWHAG, CNDP2, HNRNPC, ARID1A, NPM1, TSEN34, NDUFS7, EVI2B, GLIPR1, SLC43A3, GSK3B, PNRC1, SLU7, PSMA6, HP1BP3, HPSE, RAN, BPTF, ACTG1, EPC1, WDR82, GBP1, DOK2, SAT2, SKIL, B4GALT1, PATL1, AFF4, FNIP2, ARPC5, RNF7, COX7A2, RPS2, CTSZ, SGMS1, SRGN, HLA-DQA2, SF3A1, PPIG, ATP13A3, RBM17, TOM1, CCDC12, CD37, MX2, TRIP12, NOL7, SPG21, SAFB, KCTD12, ITSN2, RBM47, ARFGAP3, RBP7, PLXDC2, PRPF6, ARID4A, TSPO, ISG15, H2AZ2, RHOF, ZBTB10, CD302, CASP1, EHD1, SPTLC2, PARVG, IL18, MEFV, LMNA, NUFIP2, CCL20, PSME2, UBB, PID1, COX4I1, NDUFB7, MGAT1, PRMT2IP, SMIM3, DNAAF1, IFNGR2, NFE2L2, SEC61G, PLD1, MAP2K3, DGKZ, PLAC8, EIF2AK2, PTPN6, ZFP36, CWC25, FAM91A1, DCP2, HADHA, MPEG1, CLEC4A, PCBP1, HSP90B1, SNN, LITAF, YWHAQ, TXNIP, PRP4K, CLEC7A, TMSB10, PDE4DIP, C11orf58, MIDN, XRN2, R3HDM4, LGALS2, FCAR, BRD2, SLC12A7, WDR33, ZNF106, TPM3, RNF13, CCL3, AP3B1, MRPL54, CPEB4, SELPLG, CASP4, JUND, AVPI1, ARPC5L, BID, MINK1, TNFAIP6, VPS4B, RAB31, H1-10, TLN1, HEXA, HNRNPM, TIPARP, ACIN1, LENG8, APOBR, COTL1, GZF1, CCDC9, HLA-DPB1, U2SURP, GPCPD1, AP2S1, RALY, TAMALIN, RPL23, BTG3, SRP14, CTDSP2, EGR1, SOD2, FNDC3A, IFI35, M6PR, NCOR2, PLEKHM1, USP8, PTPN7, LTBR, SOCS3, PRDM1, ICAM1, USP4, HNRNPA3, MCTP1, TOMM7, MTCH1, DOCK10, S100A9, BEST1, MEF2D, MT-CO2, IRF2BP2, NMI, TPRA1, PLEKHO1, LFNG, MAFB, ADGRE5, MYD88, FOSL2, YBX1, DHX8, ARPC4, MYO1F, PTP4A1, SLTM, STK4, FGL2, SNRNP200, TGFBI, CCRL2, TMEM176B, CFLAR, NICOL1, ATOSB, OTUD1, UBAP1, PLAUR, LRRC25, RPL27, MPP1, CCNH, PREX1, MT-ATP8, CD300E, NEDD9, PDCD6IP, MT-ND1, TNFRSF10B, FUS, TPD52L2, LAP3, UQCRQ, CD300C, PSMB9, MYADM, MYH9, MX1, SH3GLB1, PTP4A2, MAF1, SDC2, KLF6, DNAJC3, YBX3, BZW1, YY1, CAPG, TLK1, PSTPIP1, MORF4L1, RNF19B, FOSL1, FOXO3, ADAR, EPSTI1, DNAJA1, MOB1A, FOS, SPHK1, TUBA1A, RBM5, ATF4, G0S2, EIF3B, CTSD, HNRNPL, XRCC6, GPR84, NLRP3, EGR2, MSN, LGALS3, S100A10, ACTR3, POLR1F, RASSF2, MIER1, BLVRA, CD86, KDM3B, ARRB2, CEBPD, SNX3, MYDGF, LILRA5, ARID5A, CD163, MZT2A, GUSB, SERPINB2, H1-2, HAVCR2, SH3TC1, EZR, TMEM230, AHNAK, MBD4, ATP6V0E1, NCF1, MCL1, BUD31, COX17, ACSL4, TBK1, DDX17, GCH1, UBN1, AZIN1, STAT3, H4C3, ACTN4, NRBP1, GABARAPL2, ARL5A, PDXK, AP1B1, RPS14, CAP1, ZNF207, SLC9D1, TPT1, ITGAX, FOLR3, CD151, ARL6IP4, RPS15, CEP350, RPS4X, FCER1G, CSDE1, PTMA, AKAP13, VEGFA, PRRC2C, TLE3, LRP1, CD9, TIMP1, DDX46, DBNL, HCST, TALDO1, FTH1, CCL4, MT-ND4, DEK, RAB20, MT-ND4L, PECAM1, RANBP2, EFCAB14, RPS19, PGD, GBP2, SECTM1, PDLIM7, SH3BGRL3, IRS2, HCFC1, MT-CYB, IRF7, H2AJ, KTN1, PNPLA2, GGNBP2, PDLIM5, MT-ND3, RPL35, CHST15, HNRNPA1, MT-ND2, EIF4E, CALM2, TNF, ZNF385A, IVNS1ABP, S1PR3, MTMR14, RBM25, MAPK1, MCEMP1, TACC1, IL1RN, ELL, NFKB1, LRRK2, SERTAD1, CD63, HERPUD1, ILF3, LPCAT1, SNX6, TCEA1, PI4K2A, PCBP2, ZMIZ1, HHEX, USP10, PTBP3, BIRC3, RPL13, CTSH, ZFYVE16, LRRFIP1, RC3H1, SH2B3, RPL27A, RAB14, TRIM25, CITED2, TWF2, ENO1, STAT2, VCP, STK17B, RAP1B, YWHAE, TERF2IP, CANX, CALM1, CYRIA, CDV3, GSTO1, RREB1, TRIB1, GTF3C6, SERPINA1, MIF, STAU1, BCL2A1, EMP3, CD164, ST8SIA4, HLA-DRA, USF2, BASP1, PAFAH1B1, RPL5, RNH1, UQCR10, NFKBIZ, ADSS2, BRI3, GNPTG, RAP2B, ADAM10, ATG101, IRAK2, HCLS1, CCDC88A, SNRNP70, USP3, TNFRSF1B, SEC14L1, CAPZB, MTF1, B4GALT5, PKM, AHCTF1, DUSP1, MYCBP2, SNU13, UPF2, C3AR1, ACTR2, TMF1, MRPL20, UBE2D1, CSF1R, THBD, ARGLU1, CSRNP1, PIAS1, F13A1, JARID2, ARAP1, SLAIN2, ATP6V1G1, PLK3, SUMO2, UBQLN1, VASP, PPP1R18, RIPK2, EHBP1L1, CD44, FMNL1, NFKBIA, PRKCB, FPR1, SIRPB1, AQP9, CELF2, PLIN3, ANKRD11, WSB1, RPL10, DNAJB6, MARK3, NUMB, HOOK2, DNM2, PRKAR1A, SDF2L1, WTAP, PMAIP1, POLD4, EMP1, PTBP1, NACA, MOB3A, PTX3, RPL13A, HMGB2, TICAM1, MIS18BP1, PTPRE, PLP2, RAB11FIP1, ATG16L2, RPL21, PHLDA1, TM9SF2, ARRDC2, NBPF26, RBBP6, OSM, UFM1, SLC2A6, CORO1A, PTPN18, ABCA1, HLA-C, SWAP70, MS4A6A, TTC7A, PLSCR1, MAP3K8, PAK2, P4HB, GOLGB1, IL1B, CYTIP, VPS36, BNIP3L, PPP1R2, UBC, PXN, U2AF2, HMGA1, LAMTOR4, CXCL8, PFN1, RUNX1, APEX1, HNRNPAB, POLR2L, HAPSTR1, CXCL3, SLC3A2, PLEKHO2, USP15, AFG3L2, RIOK3, NCKAP1L, CD48, HSPA8, FTL, TNFSF8, CLIC1, PNPLA8, SSNA1, PIM3, GTF2F1, RNF149, CALM3, ADM, CARD16, UPP1, CUL1, WNK1, POLR2A, VAPA, BNIP2, GGA2, ALDOA, MCOLN1, RPL38, STAT6, ADAP2, HPCAL1, IFNGR1, CD36, SERBP1, ZYX, STARD3NL, BRD4, KYNU, SFPQ, TREM1, AGTRAP, NHERF1, FCN1, BDP1, ITGB1, ZDHHC20, NCOA3, RNPC3, SRRM1, OGFR, WAPL, MDM2, HLA-DPA1, CRTAP, TRIM22, APOL6, SHOC2, CYB561A3, SLC25A3, RPS26, ANPEP, CHP1, LGALS1, MFSD1, SGK1, UBASH3B, SMG1, PILRA, DYNC1H1, LCP2, RHOG, TGOLN2, RPL7, PARP14, KDM5A, APRT, MACROH2A1, GFOD1, ADGRE2, DUSP6, MAPK8IP3, CAPN7, PRR13, SRC, CHD4, UBALD2, RCOR1, FRYL, STK17A, TNIP1, CTDSP1, DOCK5, PAFAH1B2, EIF4G1, GNA15, TGFB1, SMS, ACSL1, EMILIN2, HSBP1, HNRNPD, GPRIN3, LYN, CDKN2D, SNX2, FURIN, UBE2L6, EMB, ANKLE2, MEGF9, WIPF1, CDC42EP3, BANF1, PPP1CA, PLIN2, CSNK1A1, DNAJB1, RRBP1, CRIP1, ABHD2, PSMD8, CSNK1D, SERTAD2, RASGEF1B, EPN1, GPATCH8, LSP1, TNFSF10, KLF3, RGS2, VCAN, KLF2, SEC61B, PHF3, ACTB, KLF10, MAFF, ANXA1, ELOVL5, SNF8, PHC2, EIF3A, RPS6, ZFAND5, ALOX5AP, SCAF11, HMGN3, RBKS, GLUL, ZNFX1, TCF25, USP9X, CPVL, POM121, RNF10, MACF1, ITGB2, ETV6, JUNB, XBP1, FERMT3, PHF20L1, NDUFS6, TANK, CD93, CLTA, ASH1L, IER2, NXF1, BAZ2B, CYBA, PRRC2B, RSRP1, CSF2RA, PFDN1, ACAA2, CORO1C, SLC9A8, SNRPB, RBCK1, LBR, SASH3, UBE2R2, H2AC20, ATG2A, CCNI, TCIRG1, RPL37A, MAP3K1, LYZ, COXFA4L3, RTF1, SENP6, SH3BGRL, PRELID1, EIF3I, ARL4C, NDUFB2, MAPKAPK3, ETV3, PYCARD, TAOK1, GNG2, IL17RA, RPS20, EHD4, DENND4A, SNX9, RNF181, GABARAPL1, PSMD1, RPS16, RIT1, FKBP5, UBE2E1, HNRNPUL1, GLG1, TNFAIP3, RBM33, PTGS2, PTGER4, A1BG, CXCL16, LILRB2, MAP2K1, SF3B1, USP48, SLA, RNF220, SF1, CFP, PPP1R12A, MARCKS, SAFB2, TXNDC17, ATP6V0A1, BTF3, TXNL4A, UBE2B, FLNA, THAP2, YY1AP1, RAPGEF1, ZFP36L2, YWHAB, LYL1, ARHGDIA, SYAP1, MAPK6, SSR4, TUBA1B, MZT2B, GSTP1, UQCRC1, TMEM176A, TRPS1, PLBD1, ACAP2, APOBEC3A, PSTPIP2, HSD17B11, EP300, PER1, PSMD13, NOP10, TXN2, GNB1, PLEC, TMEM127, FLII, RPL30, PTGER2, PUM1, IFI6, TSC22D3, EEF1A1, SMAP2, C1orf162, TAP1, CDC42, CHD1, CD55, DSE, RTCB, RAC1, C5AR1, CXCR4, CD300LB, RPS17, OS9, NUCLEOLIN, HSP90AB1, RCC1, AHR, PRLR, EREG, HDLBP, THBS1, NFKBID, PPM1G, MT-ND5, PELI1, ARL8B, GRN, FBXL5, S100A11, EDF1, RAD23B, SIPA1L1, PNP, MRPL41, SLC25A36, AURKAIP1, ZEB2, DRAM1, TAX1BP1, SLIRP, RAB11B, RBM23, KAT6A, SPI1, FGR, PPP1CB, ISG20, HLA-DQB1, ZBTB7A, RETN, C9orf78, CSF3R, UCP2, KIF5B, SETX, NBN, CYRIB, TAOK3, CNPY3, LAIR1, RPS19BP1, DNAJC15, CXCL2, P2RX4, RFC1, AKNA, TIMM8B, BST2, RPL3, ZMAT2, ASPH, AMPD2, RTN4, ANKRD13D, OAZ1, PSAP, G6PD, TXNRD1, FNIP1, SCAND1, STAT1, PDLIM2, NINJ1, SP3, CDKN1A, HSPA5, ATP1A1, MT-ATP6, CYTH1, SNRK, INSIG1, PLEKHF2, MXD1, CCNL1, FABP5, TNFAIP8, DIAPH1, RPL14, RSF1, TUBGCP2, ZNF593, RPN1, TYMP, PPIF, ITGA5, KMT2E, CTNNB1, H2AZ1, APLP2, CREM, MAT2A, TAGAP, NR4A2, IRF1, BLVRB, GK, CIB1, REL, THRAP3, TUBB4B, CLEC4E, UBE2J1, HNRNPU, ZFP36L1, PTS, COPE, NAB2, CES1, GADD45A, ROMO1, ARF6, TMEM123, HM13, CD84, LAPTM4A, MALT1, CD83, JMJD1C, SAMHD1, RNF168, GPAT3, ATP1B3, CD14, PLXNB2, DNAJB11, MICAL1, ACAA1, GNAI2, MSC, BSG, ZNF331, PSMD7, TNKS2, SLC43A2, MIEN1, STK38L, RPL11, EIF4G2, PIK3AP1, CLIC4, RNF144B, RPL36AL, BTG2, ETFB, HNRNPK, EIF5B, CCT5, TNFRSF1A, SGTB, HBEGF, WAS, PSMB8, SLC25A37, RARA, RPL10A, AREG, LILRB3, HNRNPH1, SNW1, ACTN1, JAK1, ARHGAP30, TP53BP2, DNAJC8, RPS11, CFL1, SAMSN1, VPS35, TOP1, IRF8, MTMR6, HIF1A, PAK1, MBNL1, BCL6, PDE4A, RHOB, PPP4R2, SIVA1, RHBDD2, PLEKHG2, JAML, RPLP2, CCL5, CUX1, SLC2A3, ZDHHC7, NOAZFP, AP1S2, FLNB, VMP1, PLEK, H1-4, SNX10, ZNF267, EIF4B, LSM6, MAP1LC3B, CDC37, LSM7, PFKFB3, NAIP, LY6E, SPEN, OSBPL8, CMIP, ATXN2L, ARL5B, INPP5D, CAMK2D, RAP2C, MTPN, HGS, SERPINB9, USP12, ZSWIM6, NDUFB9, CD52, CYTH4, FOSB, DHX36, NR4A1, DDX6, PNRC2, CLEC2B, PTTG1IP, VDAC1, SON, FDX1, TSPAN14, GPR183, MAP3K11, RPS13, RPS9, BOD1L1, STX11, ARHGAP18, SRA1, SLC7A7, SLC16A3, SRSF3, MTDH, IER5, OASL, CTSA, CAPRIN1, CCR1, JUN, RIN3, GNL1, WDR1, NBPF19, PGK1, GRB2, HSP90AA1, CTSL, SEC62, HMGXB3, GPR132, CD300LF, ARRDC4, PSMA7, GLUD1, GUK1, DOK3, COX6C, RAB9A, NFKB2, NDUFB4, LIMD2, DNAJC7, MYO9B, CAPNS1, ZNF706, SMCHD1, EGR3, TNFAIP2, LYST, HMOX1, ELF1, GNA13, RPS29, GRAMD1A, SPAG9, TRA2B, ADAM8, ENG, METRNL, ROCK1, MEF2C, NIPBL, EEF2, IQSEC1, IFITM1, TTC39C, TGFBR2, BAG1, RPLP1, UBXN1, SUSD6, DUSP5, ATP6V0D1, PRPF40A, IFITM3, RIN2, SLC11A1, DDAH2, TRAF1, EFHD2, SUB1, SERPINB1, CSTA, UBR2, GPX4, NAMPT
Column: 41514_2024_185_MOESM4_ESM.xlsx-Mono_classical-name

Genes (111): RPL36AL, HLA-C, ARHGDIB, ITGB1, NDUFS5, SPN, RASGEF1B, APMAP, MAP3K8, CYBA, PIM3, ICAM1, MT-ATP6, LAMP1, TCF7, CXCR4, KLF2, MZT2B, ISG15, RPL35A, BCL7B, RBM3, DDX39A, SRSF5, MX1, MYH9, GADD45B, MT-CO2, WHAMM, PCBP2, RPS4X, IRF8, TMSB4X, PTPRC, IFITM3, GZMH, CMPK1, DUSP1, RPL36A, HMGB1, RPS3A, CD74, MT-ATP8, JUN, RELB, CCNI, HLA-DQB1, RAC1, RPL22, H4C3, IRF2BP2, RCC1, FOS, IFITM1, SAT1, XCL2, FMNL1, LITAF, RPL9, MT-CO3, BTF3, HNRNPA0, IRF7, RPL15, PRF1, EIF1, PNRC1, SELPLG, TUBA1B, TCIRG1, IER2, CD83, HOPX, RPL37, PHF1, EEF1A1, DUSP2, MT-ND4L, RUNX3, XCL1, YPEL5, GZMB, CAST, CRTAM, PCBP1, TUBA4A, BEX4, PABPC1, MT-CYB, RPS20, AHNAK, ZFP36L2, TXNIP, ZFP36, UBC, SLC16A3, RPL13A, HSP90B1, RHOH, SUN2, NFKBID, AREG, TUBA1A, RNF125, RGCC, STARD10, ARPC1B, COTL1, NINJ1, BCL3, H1-4
Column: 41514_2024_185_MOESM4_ESM.xlsx-NK_CD56-high-name

Paper: PMC11606963 (part 3 of 27)
